Paper: PMC11659366
Gene lists read by software from the paper's tables and supplementary files (Rummagene). Names were converted to human gene symbols, whatever the organism studied; row order is not kept.

Column: 12022_2024_9827_MOESM4_ESM.docx-0-Supplementary_Table_3_Molecular_genetic_data_of_12_pancreatic_G3_neuroendocrine_tumors_G3NET_with_and_without_NEC-like_features
Genes (6): ATRX CD274 DAXX MEN1 RB1 TP53
